Paper: PMC9477876
Source: Rummagene, which extracts columns of genes from supplementary tables. Genes are given as human symbols even where the study used another organism, and not in the table's order.

Column: 41467_2022_32701_MOESM5_ESM.xlsx-Supplementary_Data_2-Genes_downregulated_in_progression_versus_baseline_in_converters; 41467_2022_32701_MOESM8_ESM.xlsx-Figure_4A-Genes_downregulated_in_progression_versus_baseline_in_converters
Caption: top differentially expressed genes are shown in Fig. 4a. The AR, AR target genes (KLK**2**)  Supplementary Data 2
Genes (496): BPNT2, LUZP2, CLDN4, AGTR1, NECTIN3, EFNA1, RPS6KA6, GPR160, REEP6, KCNG1, PRUNE2, C1orf226, ARHGAP6, PRXL2A, NME4, EDA, OCRL, ATP7B, NEO1, WWC1, TMPRSS2, C8orf34, MAPT, LMAN1L, CAPN13, PKNOX2, SLC7A11, HDLBP, KCND3, USP54, PLPP1, TRIB3, PCDHB2, NECTIN4, ENTPD5, PLCB4, AIDA, OSR2, GUCY1A1, SCAND3, TUFT1, NKX3-1, RAB3D, MT-ND4L, MARVELD2, PLEKHS1, TTC39A, UNC5A, C6orf132, AQP3, COL1A2, CLDN1, ILDR1, RAB3B, TSPAN1, MT-ATP8, KLF15, PPP3CA, C1orf116, OPHN1, LCLAT1, BRINP3, CHRM1, TACSTD2, NIPAL1, CPNE4, ZP3, PPP1R1B, ACP3, FHIP1A, SOCS2, MAL2, MIA3, MB, CUX2, KIF21A, SCNN1A, MALL, ENC1, RANBP3L, PROM2, CRISPLD1, KLK11, PLA2G4F, SLC44A4, PRR16, RIPK4, MYC, APOD, EHF, TMEM98, NPDC1, RORB, BAIAP2, BEND4, OLFM2, CRYM, SYBU, CLGN, SMOC2, KLK2, ARHGAP28, SLC39A6, SGMS2, MT-ND1, TTC7B, MT-ND6, OCLN, TLCD4, SPOCK1, SORD, HCAR1, TMSB15A, DNASE2B, SSTR1, SLC16A14, TPD52L1, TUB, RGS11, WNK3, GAL, ARHGAP29, ELOVL2, CREB3L1, MLPH, COBL, CMTM4, MYH14, PLA2G2A, KRT19, SETD7, GREB1L, PCBD1, TSPAN9, PRR15L, SHISA6, MT-ND5, EPN3, DNAJC22, COL1A1, MT-ATP6, ARHGEF37, SAMD5, PDGFA, SACK1H, PM20D2, ABHD11, ABCC6, KLK15, MIPOL1, NBL1, PDIA5, TRIQK, GRHL2, THBS1, LRRIQ1, ZBTB16, TGM3, LGR4, MPV17L, RAB25, RHPN2, MPZL2, AP1M2, ALDH1A3, SLC2A12, TRIM68, AR, ELAPOR1, PMEPA1, FKBP4, FASN, GYG2, ACSL3, CBLC, PRKD1, SHROOM1, RIPPLY3, SGMS1, COL2A1, PRAC2, FAM3B, ITGB5, PDLIM5, KLK4, CREB3L4, MSMB, SIX4, FAM47E-STBD1, LAMA1, REXO2, AKAP1, GNAI1, KCNC2, MARVELD3, CDH1, BRSK2, ELF5, LPAR3, CHMP4C, ABCC4, TMC5, RPS24, DAB1, GREB1, SERINC2, FOLH1, NUDT19, IRF6, ADGRV1, IL20RA, GATA2, SLC6A11, MSI1, PBOV1, RET, ITIH6, LAD1, MIMS2, EEF1A2, MESP1, MAP9, COLEC12, SLC26A4, STON1, FRMPD4, TOM1L1, SPARC, SLC19A2, WNT7B, CDC50B, F12, CKMT1A, BCAM, FYB2, TFAP2C, FAM110B, CGN, COL5A2, NAP1L2, RFX6, PTPRT, RAP1GAP, HOXB13, PODN, GLRX2, CCND1, TLCD5, CRISP3, HS6ST3, ST6GALNAC1, LYPD6B, TRPV6, REEP3, ZBTB10, SH3D19, LRIG1, RGS2, SLC9A2, DNAH5, AIF1L, HPGD, MANSC1, SIM2, EPCAM, PAX9, PWWP3B, ERBB3, ELOVL7, CANT1, FRAS1, SERINC5, GJB1, SYTL2, CLDN8, PDE3B, ACADSB, SLC25A37, SLC7A8, LONRF2, OVOL2, SLC1A2, MUC13, UGDH, SLC45A3, B4GALNT4, ELFN2, ZNF615, GJA1, NWD1, AK4, MAGEA1, TMEM184A, GPRC5C, CDH7, TMEFF2, ESRP1, TSPAN6, NPY2R, CGNL1, DLX1, PDE9A, LAMA3, LRRC26, TRPM4, KRT18, MT-CYB, SFT2D3, ESRP2, CMBL, ANKRD30A, ERVMER34-1, TMEM54, NFIX, GLYATL1, NHERF2, PRR36, SLC16A1, PPM1H, ENDOD1, KDF1, DCDC2, PUS7, CNNM1, SV2C, NUDT11, SOX9, NUPR1, F5, CERS1, TMC4, ARFGEF3, FLNB, SLC38A11, TOB1, KIAA1549, C9orf152, CD276, ALOX15, H2AC25, PCDHB16, RASEF, ZG16B, PRAC1, EPDR1, STEAP1, SLC12A8, TTC6, MGST1, PLPPR4, F2RL1, SIX1, PRSS8, ERGIC1, FAXC, SORBS2, MPC2, P3H2, GRIP1, CWH43, C1orf210, STEAP2, ENPP3, PYCR1, THRB, TSPAN8, DCXR, RDH11, TXNDC16, CYB561, CLDN7, ARHGEF26, REPS2, KIF5C, TC2N, GCG, VIPR1, ZNF704, RIMS1, KLK3, STC2, KAZN, MAML3, OR51E2, ACACA, ARHGEF38, NKAIN1, PODXL2, VSTM2L, ABCB6, SLC12A2, SFTPA2, GNPNAT1, GDF15, TMEM125, PLEKHH1, MAP7, KCNQ4, HACD2, EPHA7, PXDN, RAMP1, MGST2, CDK2AP1, SLC30A4, ANK3, CHRNA2, MPZL1, KAZALD1, IARS2, SHANK2, STEAP4, PDZRN3, AMACR, ABCA3, RAB6C, COBLL1, NALF2, PDZK1IP1, HNF1B, SYT7, MAOA, GLB1L2, MAPK8IP2, HSD17B6, CAMKK2, CHRNA5, BMPR1B, MICAL2, SH2D4A, TMEM106C, CAMSAP3, HPN, TPD52, MT-ND2, DEGS1, CLDN3, CAB39L, FOXA1, FAM174B, SRPX2, JUN, CXADR, RAB27B, TBX3, ATP2C1, TMED2, SPTBN2, SPDEF, GABRB3, SMPDL3B, TRIB1, LRP11, CERS4, ATP5F1B, XDH, P4HA1, MT-ND4, CD9, FH, GGCT, OVOL1, USP43, SEMA3C, DNAJC12, NECTIN2, STYK1, CRABP2, OPRK1, SLC10A5, PCDH1, ALDH3B2, KCTD15, CGREF1, PLPPR1, KRT8, TACC2, C3orf80, GSTO2, PRSS23, TRPM8, ONECUT2, ASIC1, NAALADL2, VKORC1L1, CKMT1B, NTN4, OR51E1, HID1, DPP4, IGF1R, TBC1D30, DDAH1, CKAP4, PCDHB5, FSTL1

Column: 41467_2022_32701_MOESM4_ESM.xlsx-Supplementary_Data_1-Converter_vs_non-converter_baseline_Master_Regulator_analysis; 41467_2022_32701_MOESM4_ESM.xlsx-Supplementary_Data_1-Unnamed_1
Caption: examined the differentially expressed genes between the three baseline samples from converters vs. the **1**  Supplementary Data 1
Genes (366): EZH2, PRAME, MEF2D, CEBPB, HEY1, GNB1L, APOB, PPARG, GATA6, BCL3, DDIT3, SMAD4, SMC3, SOX13, RAD21, NR1I2, IRF7, ZNF143, FOXA1, ATF4, EEF1A1, HMGA1, BCLAF1, RUNX1, MYCN, RBPJ, STAT3, SMAD5, NR6A1, PLEK, NANOG, TAF1, RELB, PBX1, SMAD3, IRF8, BRF2, HHEX, NFE2, FANK1, SP2, ARVCF, FOXP3, TAL1, NFYA, HMGN3, ELK4, LEF1, CIC, H3C2, TCF7L2, NFIC, HBP1, USF1, TP53, SMARCA4, ZBTB33, ZNF274, FOSL2, HLX, STAT5A, NKX2-1, TFAP2A, POU5F1, PAX8, TFAM, H2BC5, NKRF, NCOA3, PITX2, FOXN1, CEBPZ, FOXL2, TFAP2C, SETDB1, POU1F1, IFI16, POLR3A, KLF4, MAFK, ID2, SDF2L1, FOXA2, MYBL2, EN1, YBX1, CREM, ETV4, DLX5, KLF2, SOX2, FOXC2, CCDC116, TSC22D3, PRDM1, GATA1, E2F6, NFIX, TGIF1, HNF4G, TWIST1, RORA, E2F2, MXD1, KLF9, H2AC12, PDE4DIP, NR5A2, IRF2, NFKB1, PAX6, PGR, PMF1, H2AC11, AHR, E2F3, PROX1, THAP1, FOXO4, DBP, IRF3, SIX1, AIF1L, MAPK1, EGR3, GABPA, FOSL1, ELF3, HESX1, ANG, ZNF263, HES1, IRF6, NFATC4, TBX2, NBPF1, FLI1, FOXO1, PI4KA, HNF1A, EP300, REL, KLF15, ERG, GATA2, POU2F1, H4C2, HSF1, HOXA5, POU3F2, HOXA9, THRB, SP100, BRCA1, ZEB1, GLI3, CHD2, BRF1, MEF2C, MRPL40, SP3, POU2F2, SALL1, ERF, ACTB, SPI1, STAT2, STAT5B, MLXIPL, NFATC1, RARB, ARNT, FOXO3, ARID3A, GLI1, HOXA11, NFYB, IRF5, H3C4, ABL1, GTF2B, TCF3, CRKL, GNAZ, FOSB, TAF7, RUNX3, SOX4, H4C9, TCF7L1, MTF1, ASCL1, NFAT5, NCOA1, STAT4, ATF1, CTBP2, FOXC1, CSNK2B, NRF1, GP1BB, BMP2, RARG, MYB, TBX3, TBX5, E2F1, LHX2, ELF1, MEIS2, IRF1, ATOH1, MSC, NR4A2, EGR1, MEIS1, TCF4, SIX5, SMAD1, MYC, CCL20, YY1, ATF2, CLIC1, TFE3, BHLHE40, PPARGC1A, ZEB2, BATF, ELK3, GMPR2, HIF3A, NR4A1, NR2C2, MAX, DCAF11, JUN, HOXA10, RFX5, PDX1, BDP1, ID3, HIF1A, ETS1, SREBF1, E2F4, PAX5, NUP214, TBP, FIBCD1, EVX1, SOX17, SMAD2, SIN3A, ISL1, VDR, FOS, JUND, ETS2, AR, PAX2, HOXC8, DDAH2, DHRS2, DLX2, H2AC7, KLF6, DGCR8, BCR, CUX1, NR2F2, KLF1, MEF2A, GATA4, MAFF, MSX2, BACH1, MSX1, EGR2, SIRT6, PBX3, PITX1, MXI1, USF2, HSPA1B, NR3C2, ZBTB7A, DACH1, RXRA, SP1, TEF, RELA, BCL11A, SATB1, PAWR, NR2F1, SETBP1, COMT, HIRA, ATF3, REST, RAB36, SKI, TCF12, H2AC4, SIM2, RARA, ESR1, JUNB, GLI2, TRIM28, POU6F1, STAT6, KLF10, FOXM1, SOX9, NR3C1, SUZ12, FBXO31, ETV6, MITF, CREB1, SP4, GATA3, HOXC13, BCL6, XRCC4, NR1I3, ZZZ3, MAZ, H2BC11, STAT1, CBX5, CDC45, HOXD13, SRF, ID1, GFI1, KLF5, HNF1B, SMARCB1, BARX2, EPAS1, SREBF2, ZBTB17, ESRRA, CTCF, RFX1, HDAC2, ESR2, RUNX2, KAT2A, SNAI2, MAF, ATF6, PPARD, PPARA, XBP1, FAM78A, GTF2F1, ELK1, CLOCK, EBF1, IRF4, PPIL2, CCNT2

Column: 41467_2022_32701_MOESM8_ESM.xlsx-Figure_3B-Gene_Set
Genes (30): CEBPB, POU3F2, SMAD3, SMAD2, SP1, TP53, NFYA, MYC, NRF1, TBP, TAF1, E2F6, ID1, BMP2, NR2C2, E2F1, NR4A1, CTCF, GTF2B, ETS1, BCLAF1, E2F4, BRCA1, SMARCA4, MAX, JUN, YY1, ATF3, JUND, CUX1

Column: 41467_2022_32701_MOESM8_ESM.xlsx-Figure_4A-Genes_upregulated_in_progression_versus_baseline_in_converters; 41467_2022_32701_MOESM6_ESM.xlsx-Supplementary_Data_3-Genes_upregulated_in_progression_versus_baseline_in_converters
Caption: differentially expressed genes are shown in Fig. 4a. The AR, AR target genes (KLK2, KLK**3**)  Supplementary Data 3
Genes (331): DAPP1, TNFRSF13C, RELT, CCDC141, TNFSF11, ALDH3A1, ALDH1A1, SYT11, CORO1A, CXCR3, CD5L, KYNU, CEMIP, UCP2, GIMAP5, TIMD4, IER5, CD27, CCR7, CP, CTSW, THEMIS, ITPRIP, FCMR, DGLUCY, KMO, TYMP, ATG16L2, MS4A1, LY9, CELF2, GBP5, PPP1R16B, SERPINB1, DGKG, CYTIP, C6orf141, PYGL, ZNF594, PTPN6, POU2F2, AQP9, RUBCNL, ELF4, APOBEC3D, PARVG, DEF6, LAT2, PRKCB, PARP15, BTN2A2, CIITA, GAB3, MOXD1, CD40, C11orf21, CRIP1, PYHIN1, ABCA7, VNN2, PITPNC1, ITGB8, VSIR, OR2I1, TCIRG1, TP63, FCRLA, TLR9, HACD1, S100A8, SLFN13, DHRS9, RGPD1, TRIM22, HAPLN3, TMEM176B, HBA1, GRAPL, ADORA2A, IL24, POF1B, VAMP8, FCGR2B, DGKA, IRAG2, PTPRCAP, TNFRSF14, LMO4, IL21R, MPIG6B, APOL3, PKIG, CNTN1, TOX, APOBEC3B, FSTL5, CD52, ST6GAL1, MAP4K1, AKNA, TCF4, CD79B, KLRD1, CD200R1, NOD2, NEDD9, KLRC4-KLRK1, JAK3, IKZF1, GFI1, PTPRO, DOCK11, P2RY10, SERPINB9, HCST, SLC9A4, ROBO3, ADGRE5, IRF8, CLNK, CD96, HBB, SPIB, CD72, ARSJ, NKG7, CERKL, ARL4C, BMAL2, DTHD1, NAV2, STARD9, CD22, GIMAP1, CRIPTO, ARHGAP4, MICB, PRSS12, BCL11A, ADAM8, STARD4, HK3, GZMK, GPAT2, CD48, HLA-F, FGD2, CBFA2T3, TCN2, LILRA1, SLCO2B1, CACNA1E, CCDC88A, RASGRF1, UPP1, CARD11, CDCA7L, GPR158, ADA, TNFAIP2, ZC3H12D, CD247, ADCY7, HMOX1, SHISAL2A, CAVIN2, HVCN1, XCR1, CYBA, IL7R, H1-3, FPR1, UGT8, TMEM108, ISG20, NCF4, ABCB4, CLEC2D, LIMD2, GPSM3, TIFAB, HLA-DRB1, CLEC17A, CD3D, TMC8, PDE6G, MTSS1, MMP12, CD37, YPEL3, EGR3, VPREB3, PAX5, SIPA1, HOXA1, PLEKHA2, PTPRC, TNFAIP3, PKD1L3, BTLA, TMEM163, PLEKHG1, WAS, LAT, ZNF804A, ITGAL, TLR10, CA13, PLA2G4A, MVP, IL2RG, RBM38, SLC2A6, JAML, ARL11, SOCS1, IL16, HOXA7, IRF4, SIT1, TMEM156, SEMA7A, BLK, IDO1, CXCL12, S100A6, ENPP6, CD3E, RNF183, KCNH8, KLRK1, CXCL13, GAPT, PROX1, MAML2, KLHL5, IGFLR1, FRMD3, SLAMF6, FRY, SNX20, ARRDC2, NELL2, RGS18, TNFSF8, POU2AF1, PLCG2, SYNE3, ZFP36L1, TTC34, ESR2, ATP2A3, UBD, SLFN12, ST3GAL5, TNFRSF13B, ZAP70, GZMH, PRF1, KLHL14, PCDH15, ITK, RHOH, GCSAM, IFNG, APOBEC3C, PTPRE, ID2, SP140, EVL, PPBP, DMRTA1, GZMB, MEIS2, ETV5, WDR49, ARHGAP9, CD79A, EPM2A, PRTFDC1, U2AF1L4, CD83, GPCPD1, TCF7L1, CD1C, PIM2, IKZF3, SYNE2, RIPOR2, CHL1, SCN3A, TENT5C, TMEM176A, CD274, CR1, TLR4, FMNL1, GPR174, PIK3CD, PTHLH, SLC38A1, CD8B, SYK, IFI27, MSC, LAX1, SEMA4D, FCRL3, MCM5, BACH2, MEI1, CCL5, SIRPB2, PSTPIP2, LILRB1, SLAMF1, CASP1, WDFY4, PSTPIP1, CNTRL, HLA-DOB, PLEK, STAB1, ANO9, ZNF831, SHKBP1, SGPP2, ACSL5, PAQR8, CTAGE6, PTGDS
